Paper: PMC3276553 (part 1 of 2)
Source: Rummagene, which extracts columns of genes from supplementary tables. Genes are given as human symbols even where the study used another organism, and not in the table's order.

Column: pgen.1002517.s016.xls-Endo_CA-Gene_Symbol
Caption: CpGs were observed to be hypomethylated in large fractions of tumours (Figure 6 and **Table S6**)  MESC CpGs according to the frequency of hypomethylation (cancer vs normal) as defined by the demethylation (2->0/1) instability index (DeMI) in the endometrial, breast, ovarian, and cervical cancers.(XLS)  Click here for additional data file
Genes (356): PXMP2 PTGDS GPR148 CETN1 SERPINB3 KLF1 FFAR1 OLFML2A SH3BP1 OR3A1 ASZ1 LCN1 OPN1LW S100P ATP6V1G2 MBD1 SOX10 CDH13 WIPF1 SURF1 RNF113B FCGR3B TUBB1 GP1BA PNMA3 BPIFB1 CCER1 SYCP1 PNLDC1 FGR CMTM1 TULP2 CORT VWA7 PLAAT2 AVP S1PR4 GPR142 DCAF12 SLC12A3 MRPL49 SSUH2 NHP2 SLFNL1 SLC25A34 BECN1 CIMAP1D RRM2 PAGE4 DBH CALML3 NAPRT KLHL40 EPB42 TMC2 TSHZ3 CYP2A13 AFF3 FBP2 BPIFB6 GJA3 SLC2A10 MST1R SLCO2B1 TTLL11 H1-8 GTSF1 ZBTB7B ZNF683 DCAF4L2 AGT SLC22A1 EPS8L3 KANSL1 ROBO4 TKTL2 CYP17A1 HELZ2 SLC22A12 TNP2 CACNB1 NHLH1 EVPL H2BC12L NAA10 IL34 JAKMIP3 S100A11 CEBPE H4C7 TAS1R2 CXCR5 FAM217B FERMT3 SPMIP8 ACAP3 FNDC9 RUNX3 NPRL3 HNF4A GARIN1B AVPR2 SCT RBMXL2 PIGH TLE5 RTP3 CRYBA4 MYOZ1 NAIF1 GPX2 SRRM3 TSSK3 MAPK4 PILRA TUBA3D SEMA3B TEX44 TERB1 NUP188 PGA5 ANKDD1A GPT CHFR TCP11 KLHL6 PPFIA3 CD33 APOA5 SNRNP25 KCNG2 MIP GPC2 SLC22A2 TNS4 BPIFB2 SBNO2 BIN2 PLCG2 GRM2 ASIP POR GPS1 IL17B CDH17 NR0B2 TLR9 MYOG CCDC116 GNAT1 TSPAN18 MAP3K14 HCAR3 CALML5 BSND PER3 TMEM86B ODAD1 PIERCE1 GUCA1B GABRA6 NYAP1 SLC67A1 PDZK1IP1 CEACAM6 CLEC4D CLEC4A INS DPM1 ZSCAN4 DNAH17 IL36RN PSG2 GDF11 IKZF1 SLC1A6 PROC CDSN SIL1 SOST CYP4F12 PIEZO1 MGAT1 RAX2 GRK1 C3 KCNB1 KLK8 ECM1 CORO2B PPM1G GATA5 MATK SPO11 PRLH SLC16A8 FCN1 PRSS27 PIK3C2B OR2V2 CALN1 CCL19 PADI3 TNNT2 CYP2A6 CD6 CSGALNACT1 GAGE4 MYLK3 TMEM40 SCARF1 GATAD2A NOS3 CPA1 KRTAP5-9 NME8 SSTR5 C10orf95 LBP TSPAN16 DNAJB8 GLIS2 TRAF3IP3 TBX10 CCL17 APOM SOX30 SEMA4D CACNG6 KLF2 SPATA22 TPSD1 CCND1 CFAP46 MIIP GPR146 DLGAP4 PSCA ARHGEF16 ABHD11 NDST1 ATP6AP1 PLEKHG6 SLC47A2 H3-4 TRIM29 UCP3 SSNA1 AP3B2 NOL3 DCAF12L1 CLCN1 TPCN2 KIF3B MAGEC1 PDE6G KLK15 DDX43 SLC39A5 LRFN4 CAMP HGFAC OSBPL5 KRT36 MEOX1 PREB ENTHD1 RAPSN CCL16 LYVE1 KRT82 P2RX1 ZNF142 SLC2A2 LRRC14 PIGR CALML4 RBP3 IL20RB CCDC57 JDP2 PPP1R14A ATF5 TFF1 TOR1B TP73 TIE1 NKAIN1 APOBEC3H ITLN2 SBSN ACSF3 RASSF7 GUCA2B HBZ PTPN18 PSORS1C2 SOHLH2 HSD3B7 UBE2U ZDHHC19 CDK3 PGC ZSCAN29 NOP16 PRR5 OSM LCN2 NR4A1 AANAT SASH3 GGTLC1 KRT71 S100A13 APLP1 ADGRB1 HTRA3 CLCNKA ATP1A4 KCNQ1 MEGF8 TFF3 EZHIP ZNF414 PIK3R5 RNF17 TEX28 BAGE RPUSD1 TCL1A NDUFA8 C19orf18 MAS1 FAM3D RCN3 KRTAP8-1 REDIC1 SFTPC MYL7 DND1 SDR16C5 PIK3R1 ATP10A OPRD1 CYP11A1 IGSF11 SPEG NCAN BCL10 TMC8 TICAM1 SPATS1 FCN2 SERPINC1 SLC22A16 ADAM18

Column: pgen.1002517.s016.xls-Ovarian_CA-Gene_Symbol
Genes (366): MIP HCAR3 IL17B ABCG5 SBNO2 SPMIP8 POR DNAJC5G ATP6V1G2 SRRM3 GPD1 SNRNP25 CYP17A1 ZBTB7B CNGB1 DDX43 LMAN1L RBP3 OPN1LW TCL1A OSM SCARF1 GAGE4 MAEL ECM1 DNAH17 MEOX1 PTGDS PPFIA3 KIF3B FGR NELFE CDK3 CYP2A6 SPATS1 ROBO4 SSTR5 PILRA PIERCE1 RASSF7 BHLHA15 H3-4 INMT CDH17 NAPRT REDIC1 PNMA3 FAM47B SLC47A2 ZSCAN4 TRIM29 ATM ADRA1D FAM3D TOR1B BECN1 GPR146 TBPL2 CPA1 SPATA22 PNLDC1 NOP16 MIIP MAGEC1 ORM2 CDH13 SPATA25 PPP2R2A C3 KCNB1 HNF4A ASPRV1 COX8C PIGH CACNB1 PRR5 TIE1 SYCP1 SLC16A8 PLA2G4E BPIFB1 INS TEX44 CCDC57 AOC2 KLF1 SPEG SLC22A16 TSHZ3 AGRP TMC2 PROKR1 SEMA4D UCP3 TMC8 CLEC4A LCN2 DPM1 SLC22A1 ZDHHC4 TP73 NGEF PLA2G2E MBD1 TFF3 AVP SLC35A4 GNAT1 PDZK1IP1 RAX2 ARHGEF4 TSPAN16 PER3 NAIF1 TKFC STAT4 IL20RB FNDC9 DCAF12L1 SLC12A3 HRH2 PXMP2 ATF5 JAKMIP3 TPTE MYOZ1 NME8 FFAR1 PDHA2 RCN3 FAM217B CEBPE ABHD11 CORT PSORS1C2 CRYBA4 MGAT1 DOCK1 DNAJB8 GRM2 CYP11A1 F11R BCL2L10 CACNG6 SCT CCND1 GGTLC1 ADGRB1 GDF11 ATP6AP1 PRSS27 TEX28 CMTM1 HSD3B7 BCL10 CCL19 H2BC12L ARHGAP9 SLFNL1 CYP2A13 SLC22A2 CFAP46 NR0B2 GUCA2B SLC22A12 ODAD1 DPEP3 MGMT GATA5 CYP4F12 TAS1R2 P2RX1 PIK3R5 ACSF3 ZSCAN29 IKZF1 VWA7 SFTPC BPIFB6 APLP1 CCL16 ADCY7 LRFN4 CALML3 S100P BAGE HGFAC MYOG GJA3 IGSF11 RAPSN CALML5 AGT TMEM40 GP1BA SLC2A2 GARIN1B TFF1 DCAF4L2 GDPD3 KLF2 FERMT3 SOHLH2 TPCN2 CLCN1 OPRD1 SSNA1 MAS1 SLC1A6 S100A11 KLHL6 LRRC14 ACAP3 CFAP65 APOM SERPINC1 SSUH2 PGA5 TNS4 TLR9 S1PR4 PLEKHG6 OR2V2 ADAD2 SURF1 TSPAN18 TKTL2 PTH1R CCDC116 KRTAP8-1 RTP3 C19orf18 NKAIN1 EPB42 GPX2 APOA5 FBP2 RNF17 H1-8 CD33 CAMP SLC25A34 ZNF683 GDF2 GPR148 CXCR5 PABPN1 EVPL PIK3R1 EZHIP PIEZO1 PADI3 PSCA SERPINB3 PLCG2 RPUSD1 CD6 EPS8L3 CIMAP1D SEMA3B FZR1 CHFR AANAT ATP1A4 PRLH ENTHD1 IL36RN WIPF1 NAA10 LYPD4 PPM1G TUBB1 IL34 CSGALNACT1 NPRL3 RRM2 FCGR3B THEMIS2 SLC39A5 STK31 GTSF1 SLC2A10 FCN1 AFF3 S100A13 TSSK3 NHLH1 CETN1 NCAN ANKDD1A LBP AVPR2 KRT82 FCN2 RBMXL2 KCNG2 BSND SDR16C5 NR4A1 SLC37A1 KRT36 NOL3 SASH3 PTGES2 PIGR LCN1 CALN1 GPR45 NOS3 KRT78 TTLL11 MATK MAPK4 SERPINF2 SLCO2B1 ZDHHC19 CCL17 PLAAT2 TBX10 PSG2 CALML4 NDUFA8 GPC2 SPO11 PGC SOX30 PTPN18 NHP2 LDHAL6B KLK8 N4BP2 DBH TCP11 BPIFB2 ADAM18 PRR22 SOST GABRA6 RBM14 ASIP CRYBB3 MST1R TPSD1 EGFL8 GPT ATP10A TTLL10 MYLK3 NYAP1 CEACAM6 TNNT2 GPR142 TULP2 SIL1 MAP3K14 ITLN2 DLGAP4 CDSN TRAF3IP3 OR3A1 CLEC4D KLHL40 HELZ2 CLCNKA GLIS2 KLK15

Column: pgen.1002517.s016.xls-Cervical_CA-Gene_Symbol
Genes (941): GNLY RWDD2B GPT TMC8 SPO11 SH3BP1 ARHGEF4 SLC2A7 WFDC12 ANKRD30A EDAR SYCP1 ADGRG2 SMCP EZHIP NUDT1 PTGES2 NR4A1 RCAN2 SDSL TAC3 CALML4 NAIF1 H1-7 C20orf141 GGTLC1 ATP1A4 CFAP65 VEGFB GJB4 CTAG2 PXMP2 CRYBA4 COQ6 HGFAC ALOX12B PAQR5 CYP2B6 MCM5 CMBL RAB17 HCAR2 CALHM1 LPCAT2 XIRP1 PPP3R2 IFRD1 TRIM42 KRT2 CAPN9 NAPRT PI4KA CSNK1A1L BEST4 OLAH FBP2 CETN1 ARHGEF18 OPN1LW SERPINA5 HRH2 RAX2 ITPR2 CLDN17 MTPAP SHANK1 RBM15B NHP2 PLA2G4E GABRA6 SLURP1 PATE1 P2RX1 CLEC9A BEND7 CALML5 SLC47A2 MIP CHRNA3 PPP1R14A STON1 SLCO2B1 CDH13 NHLH1 NOS3 SYNE3 TNFSF14 KRTAP5-9 HOGA1 CEACAM7 FAM217B ZBTB32 PPP2R2A PSG6 CA5A GNGT2 MAGEC1 SLC67A1 ACY1 FURIN LILRB5 FUOM GNB3 NUP98 DCAF12 RTP3 APOL1 GPX2 LMAN1L DDX43 MMP21 LMO2 CALCB AEBP1 CSF2RB CCDC27 ADRA1B GAGE4 NOP16 CYP17A1 KRT77 EVA1A FOLR1 MAGEA10 SLC22A2 BHLHA15 KLF1 ARHGAP9 F10 TERB2 NKAIN1 TCL1A UCP3 CNR1 RLBP1 H1-8 PPFIA3 TXNDC2 YJU2 PADI1 SERPINF2 ALPI ADAM2 MYH6 SLC1A7 LRRC14 GIMAP7 ALPK2 MYO1H DNAJB8 CSF2 GINS1 TEKT5 KCNE1 ACSF3 OR3A1 POR SARDH INPP4A CRYGA CCDC77 ASIC3 TTLL2 DBNDD1 LAMC3 PLA2G12B PDE4A HIPK3 FAM107B MYBPH ALPP ZDHHC4 HTRA3 PRSS38 TSSK3 ITGB1BP2 DNAH17 CHRNG FOXRED2 CNTD1 KRTAP8-1 H2AC1 PIGH KCNK16 PHYHD1 PLCG2 ACTL8 KCNB1 MOGAT2 PRKACG SERPINH1 CD72 DUSP21 SIGLEC12 CCL22 MYOG WBP2NL PLXNB3 TBC1D10C ADGRB1 CYP11B1 WIPF1 PTCRA ZMIZ1 C19orf18 NME8 PROC CX3CR1 GNAT1 NDUFA8 TSPAN16 SLC10A3 C1QC HK2 ARHGEF16 HBZ PRKAG3 CAMP ADGRG3 KIF3B OSBPL5 CHMP4A LCN2 WDR83 CATIP SNRPD1 SERPIND1 ADCY9 DHRS2 TCL1B TPSB2 CD1D PTPN18 SLC5A7 NCAN ABO CMKLR1 CCR9 KRT31 GPC2 CCL19 GRM4 SOX10 UGT1A3 PNLIPRP2 FCRLB ADAD2 MYRF SERPINC1 ZNF445 CYTL1 KRT16 SOHLH2 MYO18B SCGB1A1 SFRP5 TXNDC15 BCL2L10 TNNC2 CTAGE1 IL3 F12 SSTR5 KCNA10 SBNO2 PILRA ACR CCL16 STOML3 RENBP CEACAM6 C1QTNF4 TTLL6 FAM9A BLK WNT8A MSLN REDIC1 TNP1 ECH1 GPRC5D GTF3C3 SLC35F6 CCL27 SETD2 PROM1 CHFR SMC1A RBMXL2 NUCLEOLIN DHODH CCT6A STS CABP5 PATE2 S100A1 KRT82 NR2E3 CD5 MFAP2 TLR9 AGBL2 ALPG NPBWR2 LPAR6 HMGCS2 DNAAF4 GPSM1 UBE2V2 ADAM30 NELFE CGB1 CAV3 TSPAN18 SEMA3G TOR1B C6orf15 MAGEB2 TBC1D21 CLN5 SLC6A11 SPACA4 KRT71 NR1H3 ZNF22 CEBPE KIR2DL1 TCP11 FFAR1 HCFC1 TMEM61 IL20RB CCL7 SEMA4D DAZL TNFRSF10A MAGEA1 EGF KCNJ1 GCK NOL3 CTCFL TSSK1B DPM1 FANCD2OS BIRC7 RRM2 CDYL HCRTR1 CELA3A KLHL40 APOA2 TREML2 SRRM3 CRYGC BSND ASB2 PPY MLXIP HIPK4 SLC25A34 PNLDC1 NPPA ACSBG1 FTMT CYP2A7 CNNM1 HPS1 MTCL1 DPEP2 RNF25 PNMA3 LILRB4 TLN2 NPAP1 CIDEC ALX3 ENTHD1 STK31 LY6G6C ECRG4 SLC22A16 SMARCAL1 ODAD1 RIMBP2 FFAR2 LYSMD4 CILP FBXW12 BPIFB1 CLDN14 ITIH3 CDSN SYNPO2L ZG16B APBA2 MGMT CYP2A13 RBP3 SAXO1 APLP1 FKRP IGL FAM47B OTUD6A ATL1 PSG2 SLC34A3 ANO7 SYT8 ATP2B3 THRSP SPMIP9 TPCN2 EAPP ADAMTS8 CD22 TRAF3IP3 NGEF FGR TNNT3 FAM3D ANP32D PCYT2 VWA5B1 SLC27A5 HEATR4 IL2RB TFF1 PTPRCAP CARNMT1 S100A5 RBM46 FUT6 RGS8 UGT1A1 ADA2 HAL SBF1 TSSK4 SLC35C1 MATK SLC45A1 PUS7L MRPL28 CYB561D2 C16orf54 SDCBP2 CCDC88B BRCA1 PLD4 GYPE GSDMB DCTN1 HYAL1 SPN CYP2D7 DOCK1 MEGF8 LIM2 AHCTF1 PRM1 CACNG5 PTDSS2 RFXANK MYLK2 PROKR1 SOD3 JAKMIP3 GABRG3 FCN1 UPB1 PCSK6 LST1 ITGB7 SLC22A1 JSRP1 RUNX3 GTSF1 BECN1 LYSMD2 TM4SF20 TNFAIP2 TFF3 CIROZ FUT7 OR1F1 HLTF AVPR2 IKZF1 MAGEL2 ROBO4 PSCA ZNHIT6 FOXI1 PDE6H FANCA SURF2 MAEL IGSF11 CALN1 ADAM18 DNAJB1 GARIN6 CLCN1 PRB4 LYPD4 SAXO5 DLGAP4 RAG1 GDF11 APOA5 NSMCE1 CIAO1 SHOC1 PKDREJ CORO2B TMOD1 RAPSN OSM PCED1B TNFRSF13B MST1 SPTBN1 SEMA3B HCAR3 DBH GUCA2A AMPH TP53TG5 PTH1R SNRNP25 FAM187B TEX28 GPS2 C1QA DEFA4 PLA2G2F PIK3C2B KLK14 GPR31 MATN4 GPR141 ITIH1 MRPL43 FGF6 ZNF423 MUC5AC NFE2 GH2 LSP1 S100A13 NYAP1 KIF25 ST14 OLFM1 SOX30 AZGP1 GJA3 TULP2 SPATA22 CNTNAP4 GMEB2 VPREB3 PRSS50 ORM2 PTGDS AGER SASH3 CDH17 SSTR3 TKFC CACNB1 PHLDB2 OCM2 CLCNKA KLK8 DCST2 TTLL11 GK2 EPS8L3 SLC36A3 CCN6 PDF MEOX1 ZNF19 CEMIP LGALS4 CRYBB1 FERMT3 NLRP4 SLA2 CCL20 ATM TSHZ3 CORT PGC SFTPC EVPL KCNG2 BPIFB6 SPTBN2 CACNG6 ATF5 PRF1 GPNMB HSD17B3 KLK15 ITLN2 ACRV1 PCBP3 CYP11A1 TAS1R2 HEATR9 CCS APOA1 MRPL49 TNNT2 MAS1 SMAD9 GABRE PAGE4 EMC10 CXCR2 DNAH8 SHBG TMPRSS6 ATP6V1G2 AFF3 S100A11 ADAP1 HTR3C OPRD1 CFAP45 NDUFV1 GPR37L1 SLC22A7 CCIN ZNF792 EPB41L1 PAGE1 SDR16C5 NACA2 SLC25A35 SLC39A4 LDB1 ABCA4 MPP3 PHF20 SPMIP8 DCAF4L2 CLEC4A RPUSD1 CD33 MYLK3 SRC FAM131A CCDC42 DIRAS3 CBFA2T3 KRT6A ULK1 NLRP6 ODF2 ASZ1 WFDC10B KISS1 FAT2 ANXA8L1 DEFA3 PCDHGC5 KRT75 PAQR4 SSUH2 CNKSR1 TRPV5 GPR142 IL4I1 LILRA5 AVP KRT14 USHBP1 AHSG ANKDD1A CEACAM1 PRLH TIE1 TACC1 BTN2A1 TSPO NAA10 ACTL9 CIMAP1D MAPK4 VN1R1 POTED MYBPC3 ANK3 MT1B TGIF1 ARHGAP30 SERPINA3 CST7 SMIM7 ARHGAP27 AP2M1 LRFN4 SLC25A2 KRT79 CYP4F12 TP73 PLEKHH2 BTNL9 PLA2G2D A1BG SERPINA10 CXCR5 RCN3 SLC26A3 SURF1 CYP4F2 PECAM1 SLAMF9 SSNA1 KEAP1 FOLR3 ANKRD7 TPO INSL3 MAP3K14 FCGR3B SLC10A1 KCNQ1 XCR1 AKR1D1 SPRTN CCL17 EDDM3A DNM1L ASB16 PVRIG CD79B ZSCAN4 CD6 BPIFA2 SIRPD PIEZO1 RAET1E CA7 MAS1L FKBP5 MIIP SEMA4G LBP ZNF683 PSTPIP1 SAXO4 TRPM5 AANAT GRM2 SLC39A5 RBP2 FAM177B AGXT R3HDML TUBA3C GPR45 PLAGL1 CFAP46 INSL6 INS UROC1 ITGAM MEFV GADL1 MAMDC4 CD47 SKAP1 CCDC116 AGT SIRPG HELZ2 GPS1 NPRL3 IL34 CD300LF BRDT MORC1 PGBD5 GUCA2B TPSD1 PAEP SPATS1 KHDRBS1 RB1 CDCA3 IL36RN SLC5A11 OSGIN1 UBQLN3 PSD4 NXNL1 ABCB4 SERPINB3 H2BC12L DYRK4 CST5 NKG7 TMED6 GJB1 CNGB1 GLIS2 TBX10 MRAS HIVEP2 CTRB1 ANGPT4 TMEM40 SSX1 ZHX3 SLC4A5 EFCC1 INMT IFNL1 SCT CD7 TACR2 PIK3R5 FCN2 ZBTB40 CLEC4G NOS2 KRT73 PLA2G5 CPA1 CIZ1 SETX OLFML2A UROS CSGALNACT1 CXCR3 AMHR2 GYPA RABEP1 PSORS1C2 GAS6 GPR61 PMM2 CYP1A2 RGS14 ZNF239 KCNK7 OXT NFS1 TPM3 CRELD2 CLEC4D ADGRG5 SLC22A11 F2 GCOM1 CASQ2 ACER1 APOC3 SLC44A5 TEX13B CCND1 H1-6 ATP10A CCDC70 PLXNA4 BGLAP RETNLB FGF21 MKRN3 DNASE1 RGS12 PDE7B DEFA6 CST1 TTLL3 SLFNL1 SLC1A6 WIF1 OXA1L MYOZ1 ZNF142 TKTL2 FNDC9 ERV3-1 ESRRB S1PR4 USP29 BPIFB2 APLNR TSSK6 ZDHHC19 SH2D4B SBSN CSF1R NLRP8 NRN1L CNDP1 OR2V2 GNAS KLK9 ANKRD23 GPR148 LCE5A BPIFB3 SSC4D LCA5L SLC37A1 KRT76 PADI3 TMC5 DLGAP1 ATG7 CALML3 TEX44 MFRP NAA16 REEP6 PER3 RLN3 SLC22A12 INO80C CYP19A1 TCP10L PIK3R1 GATA5 CARD14 KCNJ15 ATP6AP1 ASIP SP140 HEPACAM2 ELAVL4 DDC LAPTM5 PIERCE1

Column: pgen.1002517.s016.xls-Breast_CA-Gene_Symbol
Genes (520): LAMC3 STAT4 CCL7 BECN1 GDF11 PROM2 SLFNL1 ACD TTLL6 KCNH6 GINS1 OR3A1 TP53TG5 TSHZ3 SOHLH2 INPP4A GCK PRR14L RBP3 ESRRB SLC39A4 DEFA6 TNFSF14 MYO9B ASB2 MATN4 ORM2 H1-6 EVPL C10orf95 CHRM4 MAGEC1 CACNG5 FNDC9 CYP17A1 CYP2B6 TACR2 SLC22A12 PSENEN GRK7 SLC39A5 RAB42 CXCR5 RCVRN RUNX3 FAT2 OR2C1 AFF3 ANKRD7 FTMT KRTAP8-1 GUCA1B PSORS1C2 SEMA3B ZSCAN4 RAET1E MGMT SLC12A3 DBH SLC25A34 ATP2B3 MYLK3 FCN2 DDC FZR1 ARHGEF16 TSPAN3 OPN4 TAC3 CEACAM8 STK31 P2RX3 C20orf144 LIM2 ABHD11 CEACAM1 RCAN2 ASB16 APOM KLF1 CRYBB3 GUCA2B BBS1 ST14 NOL3 STK11 SOX30 AGXT MT1B GDPD3 TERB1 CYP2D7 DLGAP4 OGG1 SHBG PDF IL2RB NAIF1 PPY H2AC1 FAM217A CRYGB RGS14 PLEKHH2 PTPRA FBP2 CHRNA10 CNR1 CLINT1 PPP2R2A CCER1 MFRP DHRS2 ZNF19 LRFN4 LPCAT2 NME8 IL20RB LCAT CCN6 H1-8 SPATS1 OPRD1 FKRP NUP188 KRT73 PLA2G2F ZNF239 GPRC5D KRT71 SPATA25 KCNB1 ITGB7 FUT7 MAGEA10 TRAPPC14 ACTL7A PRF1 PRR22 POU5F1 ZNF414 MASP2 CCL27 TXNDC2 BSND CRYBA4 TNP2 CNTD1 DMRTB1 S100A11 SERPINA4 SLC67A1 FCRLB FOXN1 CLEC4A SLC25A31 GDF2 TRAF3IP3 DEFA3 BEND2 PTCRA OTUD6A TNNC2 CACNB1 RLBP1 MAPK4 AADAC ELOA2 HYAL3 C20orf141 BAGE CDH17 RGS3 SMARCAL1 APOL1 SFRP5 ECM1 CYP11A1 TSPO TCP10L SLC22A2 APOBEC3H TEKT5 SCT MIIP IL34 CGNL1 SPN BCL2L10 HPD GPR146 F2 PABPN1 NOS2 CILP SLC25A2 JSRP1 ANGPTL7 ZBTB32 EVA1A SLC16A8 FGR CAV3 RPS6KB2 FBXW12 HTRA3 PILRA PLEKHG6 AQP2 STPG1 NR4A1 RNASE8 TBX10 TPPP2 CLCN1 H2BC12L KIF3B MYL7 CD5 RAPSN ADAM30 NPBWR2 ALX3 PAGE4 GARIN6 ZNF792 LDHAL6B DCAF4L2 FAM47B CTAGE1 GSDMB CNGB1 DCTN1 KRT16 LYVE1 FAM3D INSL6 TOR1B GPR148 TNNT2 APOC3 TMEM41A PGA5 PRSS50 ANGPTL6 DMBX1 CETN1 TULP2 AOC2 ACY1 LCN2 NGEF ALPP FITM1 FUT6 OR8B8 C19orf18 SEMA4G RBM14 TMEM61 PLA2G2E GJB4 NDST1 SOFU1 ATM THEMIS2 KRT36 OPN1LW CD79B PAN2 BIN2 GADL1 KCNK7 TTLL2 TCP11 PSG6 SYCP3 PLD4 MTCL1 CORT TLE5 AEBP1 SPATA22 LILRA5 H4C7 FFAR1 UBE2U KLHL40 SLC1A7 OR2V2 SLC36A3 ALG12 CD72 SLC27A5 PRKAG3 SLC6A11 ARMC12 ARHGAP9 CHMP4A PIGH FAM177B WIPF1 APBA2 RIPPLY3 OSBPL5 TUBA3D DPEP2 TEX28 IL13 KCNQ1 USP29 BHLHA15 MBD1 LCE5A TEX44 HEATR4 BCL10 OLFML2A RTP3 HAL CA7 KRT82 IFI35 MMP1 TPCN2 CLCNKA GNAT1 EGFL8 N4BP2 MRPL28 TMEM174 NUP98 C16orf54 HIVEP2 NAPRT CCS ATP10A PRSS38 BTN1A1 LSMEM2 MCPH1 APOA1 EPS8L3 MRAS NLRP4 SNRNP25 KRABD2 CST1 TTLL3 ADORA3 CAMP MYLK2 KRT75 CD6 RNF17 SERPINB5 GPS1 ABRA MYOG ZNF142 A1BG HCAR2 DCAF12 TMEM86B PSMA4 ADAM2 CD7 HCFC1 IL3 DNAJC5G PLA2G4E NAA10 MEGF8 RNF113B CCDC88B DOCK1 OLFM4 FGD2 IFRD1 SLC22A16 CFAP45 CCL16 GRK1 KRT6A KEAP1 TEX35 TP73 ADCY9 NPRL3 TKTL2 PSG2 TLN2 IGSF11 GPR45 TNFRSF13B CYP2A6 CARD14 GALNT6 HGFAC LY6G6C NELFE GAS6 ABCB6 PTH1R TRIM10 ITGA2B SERPINC1 KLF17 PROC GPC2 DNM1L GPS2 SERPINB3 PRLH CYP4F12 AANAT KCNJ12 HOGA1 PROKR1 DND1 TMED6 MAGEB2 MAEL ZSCAN29 SBNO2 PSTPIP1 CCND1 ARHGEF4 FAM107B TMC2 PEG10 CDH13 GIMAP7 H1-7 GCOM1 CMBL MYBPC3 GGTLC1 SRRM3 CFAP65 RB1 NOS3 REDIC1 JDP2 KRT78 BRDT SCGB1A1 DAZL CEBPE MCM5 DEFA4 BEST4 FAM89B TRIM60 NPPA NHLH1 CCDC42 FOXRED2 PANX3 ITIH3 MST1 CHFR GJA3 F10 HBZ FCGR3B HCRTR1 NR1I2 CCDC116 CALML3 TPO PDZK1IP1 RRM2 CALML5 F11R BIRC7 SLC2A2 EZHIP BGLAP TBC1D10C ODAD1 CD1D UCP3 KLF2 CALN1 TNFRSF25 NR2E3 PIK3C2B AHSG RASSF7 GRTP1 HSD17B3 HMGCS2 CYB561D2 PRH1 PITPNM3 SLA2 SLC10A1 CX3CR1 CTCFL TMEM81 FGF6 SYNPO2L BRCA1 CMTM1 HIPK4 SIGLEC12 AP3B2 HCAR3 DNAH17 HELZ2 STON1 NNAT PLCG2 PROM1 TUBB1 CASQ1 RLN3 ENTHD1 ADRA1B

Column: pgen.1002517.s012.xls-pcgtTMP_txt-Gene_Symbol
Caption: to PCGTs, whilst 5,943 map to MESC CpGs (Materials and Methods, Table S1 and **Table S2**)  The PCGT CpGs mapped to 27 k Infinium array. Similar to Table S1, the list of the 3,465 PCGT CpGs that mapped to Illumina Infinium Human Methylation27 beadchip array.(XLS)  Click here for additional data file
Genes (1828): GALNT10 KCNH3 LTK ARX DMRT3 PRR16 IRX4 CACNG2 IL7 CELSR2 FXYD6 SYNJ2 PDLIM2 LHX9 FRZB HOXC6 AMIGO2 RGS16 GALNT18 TRPA1 SIDT1 ZSCAN18 BHLHE22 TTYH1 TMEM65 PARM1 CHD5 ALX4 COL27A1 BTG4 KHDRBS2 SCD5 FOXD2 ZNF503 SPTBN4 CDX2 HLA-F ABCG4 EN1 FOXF1 SURF4 BARHL1 NGB HOXB5 FKBP9 FOXQ1 SLC12A5 TBC1D1 SLC16A11 GPR62 ADARB2 CD47 PRICKLE1 MEGF11 ANKRD60 ITGA9 SLC24A4 NFKB2 VSX1 PLEKHN1 PYGO1 IL20RA BCOR KCNJ3 DACT1 SLC35G1 NMUR1 ARIH1 ADAMTS15 LRRC3B PLLP LPAR1 CDH13 GALR2 KCNMA1 ACVRL1 PIGP CYP7B1 DENND3 TAC1 RAB6B PLAUR SLC16A10 CRIP1 RGS9BP AK5 SFTPC NKX2-1 SSTR4 HTRA1 TMEM163 DGKG RCAN1 TRIM25 GPR63 CDK5R2 GIT1 SYT9 GNG8 DKK1 PTHLH SPOCK2 BACH1 P4HA3 EGR2 ADCYAP1 ISM2 STXBP6 CR2 OSR1 MET TRIM9 GDNF HIC1 PHETA1 CLEC11A FGF8 PSMB2 STK32C TBX5 KCNQ4 HOXB6 NDNF TBX20 ITGA4 TFAP2D SGPP2 DLX3 RBFOX1 AKR7A3 BRINP3 GFI1 ICAM5 OCA2 PRR18 RAI1 CA3 PARP12 ALDH1A2 PCDH7 APLP1 SHANK1 MKX CD34 NALCN PCDH17 RIPOR1 TACR1 THBS4 PTGER4 CCDC3 PPP1R13B S100A6 LAMP3 AMER2 PTPN18 NSG1 LTF MCOLN1 CD82 ASCL1 TMEM229B ST8SIA5 SNX31 MCOLN3 TYMP CHMP7 HLX SOX1 BSND STK17A CIDEA GFRA1 GNAZ THBS2 NKD2 KCNA4 GEM AOX1 LAMA3 MAPT WNT10B GCOM1 SLC9B2 CARTPT ASCL2 LRRC4 VGLL2 GPR88 MATN2 PLEC DCLK1 EPAS1 MICAL2 MYRIP ST3GAL5 MCAM PRKCB VEGFC KCNJ8 RIMS4 STAU2 CCDC85B ST8SIA1 ITGA11 GRIA2 KLF2 MC3R RASGEF1A EOMES GIPC2 PDE1B GRIN2A TMEM132E GALR1 ABCC4 GRIN2B POU4F3 SYK ARL10 ULBP3 CYP26C1 TEKT1 FMNL1 ASTN1 PFKFB3 MAB21L1 ASIC2 LHX1 WDR76 TACC1 DUOXA1 ACTN2 CPNE5 COL19A1 MYOD1 VIPR1 CFAP100 SLC6A2 HBZ TMC6 KCNB1 RAMP3 SIX1 CALCA HHIP ELAVL3 ABAT NRG1 TMEM215 DLL1 ABCC8 CDH7 VWA2 ADCY4 ADRA2A B3GALNT1 KCTD15 LOX RPRML IL12RB2 DHX40 SALL1 GATA2 SFPQ OVOL2 CARD10 CCNP ADRA1B ANGPTL2 CD38 SLC18A3 FAM163A KLC1 DAPK2 MECOM ADAM12 HOXC11 ALDH1A3 CDCP1 TAFA3 APCDD1L SNAP91 SLC9A2 WNT2 CELF3 ZACN SLIT1 C1QTNF2 ZNF664 ACTR5 PPARG KCNK3 PRDM16 NDRG2 MSC ETS1 TTC13 ADAMTS2 FLT1 CCNO COL14A1 TLX2 PROK2 CRISPLD2 PTF1A GSC2 NTSR2 LHX4 SP6 LDLRAD4 LIMCH1 SHOX2 SMPDL3A FLI1 LMO3 IGSF21 PPM1E RNF152 LAMP5 FXYD7 ESRRG PDZRN3 THPO AMPH SAYSD1 SPAG6 LMX1A TGFB2 FERD3L NR2F2 RXRG RTN4RL2 ADAM11 GRIN2C FGF19 IHH PROKR1 CHST1 GJB2 WNT4 SKAP2 NFIC CSK SST APCDD1 TRPC4 MYO10 IRF5 NRG2 GSC MEDAG RYR2 CRHR2 ADORA2B CNTFR LGALS3 VASH1 TAGLN3 HOXC9 KCNF1 HTR5A STX11 AHSP RNF207 MYF6 DCC OGFOD3 DKK2 SOCS3 ZNF800 NOL4 HRK CBLN4 GPR26 B3GNT5 PPARGC1A KAZALD1 ACADL PHLDB1 KCNJ4 ATP8A2 STAC2 RAB37 SPART HOXB13 SSTR2 FOSL1 MT1A MEOX2 CAMK2B HTR7 GUCY1A2 VWC2 PTPRR GRIN1 EML1 ANKLE1 HOXC10 ADAMTS5 TMEM255B LIX1L KLF5 PHACTR3 JPH4 BCL2L10 GSN NPAS4 SLC13A5 HES4 WNT8A PDGFRA ZBTB16 DRD2 NKX2-2 LGR5 BCL3 GPR161 PRSS12 TMEM61 IRAK3 UNC5C RNFT1 TBX4 ISL2 CDKN2B NCAM2 PRAC1 FARP1 KLK4 SNAI2 FOXA2 SLC46A2 COL2A1 EPHB1 FZD10 SHF BCL2 GAS6 PKP1 ACSL6 SMTNL2 KCNK10 QRFPR TAP1 PDX1 FZD1 PTPA GREM1 SLITRK1 UCN MNX1 BMP6 RAET1L SKAP1 ITGB2 ELOVL3 HOXD12 NGF ULBP2 CXCR4 EPS8 EFNA3 CALCB MSI1 PAK1 FEV KCNN2 AXIN1 MALL CXCL16 BMP7 PON1 C1orf115 BMAL1 IGFBP5 INHBB PLCD1 RHCG CTNND2 CHST13 SHD HTR1B MERTK ADCY1 CBLN2 HOXB8 BCORL1 ASIC1 PPARA BCL7C BHLHE41 RBP4 ERG TMEM179 HTR1E CXCL14 ATOH7 CD44 PYCARD GDF10 SLC5A5 ST8SIA2 TSPEAR EPHA8 REEP1 TAMALIN COL15A1 GIPR BNIP3 PAX7 G0S2 C1QL1 KCNJ9 NTNG2 KCNA1 UNC80 ABR ST3GAL6 EYA4 NKX6-2 CYP4X1 COL9A2 TMEM151A CCDC177 PALM2AKAP2 KCNV1 BMP1 ESPN WLS GIMAP5 RAX DMXL2 HOXC5 CPNE7 SLC66A2 NEFH SLITRK3 KCNA5 ROPN1 MTA2 GAST TRMT9B SCTR INSRR SYTL4 PAK3 ACSS1 TFAP2C BATF3 SLC26A4 KCNJ5 AMER3 TMEM130 KCTD12 GDA PAG1 SORCS1 BHMT BARHL2 HOXC12 PAX8 TSPAN5 CLDN6 IGFBP1 PCSK5 CACHD1 CACNA1D CYRIA NIBAN1 GRIK3 TENT5C NCAM1 BAIAP3 PTGR3 KCNK12 AVPR1B LBX1 MYH11 NELL1 NKD1 PRDM12 SMPD3 HOXB2 CSMD3 WNT3 TCF15 TOP1 RARRES2 ETHE1 OLIG3 NEUROD1 MOSMO CYP26A1 RIPPLY3 RUNX3 PIGZ DIO3 CDH8 B4GALNT1 ADRA1D SSPN FAM43B ADAMTS8 ANKRD29 MN1 GPR6 RCSD1 CER1 GNG12 COLEC12 CYP1B1 SOX7 HOXB1 ALX3 GAD2 EIF5A2 PHOSPHO1 ZEB2 NGFR ELAVL2 LRRTM1 KCND3 LRATD1 CD1D PDE8B UPB1 SLC30A3 FIBCD1 ADRB1 PCSK1 SMOC2 ZFHX3 POU3F3 AQP3 ZNF593 BEGAIN FOXP4 FNDC5 CDHR1 NRXN2 PLCB1 TCF21 FGF5 OTX1 DNAJC22 NEURL2 GLP1R NT5C AHNAK WNT6 KCNS2 TMEM38B TNFRSF9 HOXA2 C1orf87 KCNA6 NKX6-1 CYP27A1 LY6H NR3C2 MBNL1 SLC35F3 BFSP1 NKX3-1 DAAM1 SEMA5B RASA2 DUSP26 MX1 EZH2 MLLT3 CHRD ZFPM1 WRAP73 NT5E SATB2 RFTN1 CSF1 MAL PITX1 EBF1 WNT11 PITX3 HOXA1 OSBPL5 FANCE MATCAP2 LRRC59 WNT3A ACAN RGCC SYT3 CALB2 LMO1 GNAS GNAI1 PAX4 PTPRU SOX17 NOL3 PCSK2 ADGRG6 PPP1R1A VMO1 GABRA2 PRIMA1 DGKZ ZNF343 IRX3 ERBB4 RHOBTB3 THSD1 GPR83 SCGB3A1 MPZL2 ENTPD3 RAB3C DYNC1I1 ZAR1 NPTX1 VAX2 MKKS ADGRB3 CRHR1 CCDC92 VPREB1 PRRT1 CWH43 ALOX15 CPE SIAE IGF2 BDNF SLC35F2 CAMK2N1 ZIC1 FLT4 EFEMP1 NR4A3 LEF1 GPR25 HOXD3 TBX2 OPRK1 HABP4 POLR3K FOXL1 SAMD11 ONECUT1 CYP27B1 AMPD3 DGKI RNF39 RUNDC3B NPAS2 CSPG5 GP1BB HCN4 SLC6A3 ADCYAP1R1 CRYBA2 NTN4 DUOX2 PHLDA3 SCRT1 HOXD1 CRLF1 CFTR TIMP3 DISP2 YAF2 SLC1A4 LOXL3 COL1A1 ADAMTSL3 PIK3IP1 GJD2 PTPRN2 MMP17 SNTG1 RAMP2 SLIT3 GATA6 SULT1A3 PRPH SNCA CFAP184 FAM20A TBX1 SNCAIP HRH3 COMP PKDREJ SSTR5 SLCO5A1 CERCAM PPP1R14C EPHA3 ST8SIA4 RASD1 DACH1 GPR12 OPCML CELSR1 LTBP2 MYB ATOH8 KCNC1 CYP26B1 IFIT5 CMTM8 GUSB RAMP1 IL11 MPP3 SOX14 PAX5 KCNC2 MATK TBC1D9 PODN TUBA8 CDC20B DYSF NFIX SIM2 IRX5 FDXR PCDHB1 NR2E1 ABCB9 HLF CDX1 JTB PRUNE2 COXFA4L3 SLC6A11 WT1 FRMPD1 CHRDL2 SPSB4 DBP GDF7 OVOL1 GMPR NCCRP1 REM1 PKD2 DMRT2 EIF6 CACNB4 SHROOM1 BNC1 ZC3H12A RSPO2 GPR27 TLX1 RASSF1 FBXL8 TET2 CDH4 PITPNM3 NMNAT3 KISS1R PDE4DIP ZNF804B ITGB4 SLC9A3 RRAGD MBP LIPG GPC2 SOAT2 HS3ST3B1 CNRIP1 SMARCD3 GSTM3 HOXA7 MAP3K5 PDK4 BMP3 PODXL2 RFX4 PER3 POPDC1 VPS13C SLC5A7 PRMT8 SCARF2 CDKN1A ITPKA HOXA10 LIG1 PTGFR KCNIP1 PYDC1 SSBP4 BMP4 SCP2 PRKCH NPY5R PPFIA2 CBX4 CACNB3 ALDH1L1 KCNK17 KCNK4 ULBP1 CHAD PTH2 LHX6 TWIST1 COL12A1 CYGB FOXG1 KCNK9 STX1A PLXDC1 CLEC14A CRH RASGRF1 HOXC13 SCUBE2 MEIS1 EMILIN2 NAV2 HEY2 TAL1 MYF5 MACROH2A2 DCHS2 CRTC1 NPHS2 PREX1 PNMT SECTM1 HHEX THBD PHYHIPL CHST10 CEBPA RTN1 CCK HS3ST1 PARD3 ASIC4 MOGAT2 SLC6A7 HPCA IRS4 PTPRB SH3GL2 CDR2L LRRN2 EPN3 GPM6A NFIA RASEF SARAF GFRA3 NTRK3 HSF4 ONECUT2 TCHP PHOX2A HAND1 NAT16 ADAM23 HPCAL4 IGFBP3 ADAM15 MEIS3 PRKD1 NAGS RGS10 PDE10A CFAP91 FLT3 ADAMTS9 OTP PAX6 KLF9 TMEM106C SULF2 OXT BIK ZNF584 HSPA2 NPBWR1 IRF4 LGI2 EBF3 UTS2R SCNN1G PTGDR VGF HSPA1B SLC8A3 CHODL IL1RAP PCSK1N FOXF2 HHAT ADAMTS17 MSX2 NPY2R NKX6-3 FGF11 TRIM36 RELN NEUROG2 ID2 CADM4 LPL CPD SIX6 SPATS1 NKX3-2 TAFA2 DLX2 RGS6 CLSTN2 HOXB3 COMMD3 CRHBP FLRT2 DTNBP1 ZMYND15 GLIPR2 PAX1 KCNA2 ZNF804A ESR2 GRM3 ALKAL1 ADAP2 CD151 SCRT2 GRP DAAM2 LIMS2 EMX1 CHRNA7 GP5 SP8 SH3GL3 LYSMD2 TSLP HOXA11 NTRK2 ACTL6B ESR1 HOXD8 SLC16A6 PROX1 UNC5B RNPEPL1 ATP12A ZNF436 TP73 DEFB132 KCNC4 TRIM31 ABHD12B PAOX ISL1 OTOP1 KIF12 IRX2 STEAP4 FBLN7 UCP1 MTSS1 ARHGAP6 ME3 NPPC POU4F2 PAX3 ESAM LTBR KCNJ10 COL5A3 SCUBE3 SAMD12 BCAN JHY TMEFF2 B4GALNT3 KL HPSE FOXE1 CACNG3 SAMD10 CNIH3 CDC42EP1 FAM131B SERTM1 CLEC4G MAPK8IP2 TPPP3 RING1 FBXO39 PLPPR4 ASTN2 ATP1A3 GRB10 APPL2 KCNH4 TDRD5 HS6ST3 CCDC183 CDKN2C BMPR1B GRM2 CITED1 NEK3 GRHL3 CRCT1 OLIG2 A4GALT ROR2 LASP1 MMP11 P2RY2 MLPH BHLHE40 TRHDE SLC38A3 DSC3 ODAD2 PAX9 CCNA1 ABLIM3 ANKRD42 RIPK3 NKX2-5 CHP2 NETO2 STOM ST6GAL2 CDH22 ANKRD1 NRGN BMI1 PCDHAC2 KCNA3 GUCY1A1 MYBL1 EFNB1 RAB40B SLCO4A1 GFRA4 EPSTI1 MEF2C SSTR1 EDN3 KCNJ2 SYCP1 RSPO3 CACNG4 PENK RASSF5 BRINP2 KCNQ5 LCORL PTX3 XPA SYT6 LRP2 ECEL1 CLXN HCRT TBXT ANKRD53 CRMP1 GAD1 SFXN3 SOX21 PAK5 CACNG6 KANK4 ST6GALNAC2 EPO POMC IRF8 PCSK9 ATP6V1C2 MITF ATP10A SPON1 NID2 SCARA3 EN2 HOXD9 C6orf118 HLTF LGI3 SMG6 TFAP2B CBX7 MT1G UNC5A RHOBTB1 LMX1B CILP2 OAF PSMA1 HOXC4 COL13A1 POU3F1 OTOP3 NTF4 DYDC1 CREBL2 DUSP9 POU3F2 PLXNC1 KCNQ3 KANK1 CELF6 SCUBE1 SPATA18 TNC SYT10 LHX2 RFX6 ACVR1B GSX2 EGR4 TFAP2E RPH3A NDFIP1 PPP4R1 MMP2 ALOX5 CA8 PRLHR TSC22D3 FAM89A ENO3 EZH1 HMGN2 NBL1 MYCBP2 POLR2A DSCAML1 ETV7 IL36R HPGD CLIC4 NPR3 TGFBI DLX4 HNF1B ADGRA2 GHSR ACTC1 ZNF703 PTGER3 SV2B AQP5 COXFA4L2 TTPA C1QTNF1 ALPG EPHB3 XYLT1 ITGA8 SLITRK2 CEMIP FOXB1 SH3BP4 DPH1 ARHGAP29 MOXD1 ABCC3 SNTB1 SLC30A2 LHX3 CPT1A ATP1A1 CCR10 TNFRSF1B DHH TBCD MAP3K13 MT2A CD302 GABRB2 GRM7 GPR137B SLC34A2 HOXC8 IGL TBX3 KCNH2 VAX1 TBX21 FGF3 EPHB2 RASL10A STXBP2 TCP11 ALDH5A1 SPA17 PRSS23 ABCA1 CBR3 SLC1A2 ANK1 LACC1 SPHKAP DUOXA2 CASR VDR ADM CALY GPR157 PCDHGC4 GSX1 IKZF3 ICAM1 HCRTR2 SLC47A1 MCF2L2 SLC6A5 NPTX2 ANP32B WNT10A PCDH8 NEFL PAQR9 PRKCE SYT7 PDGFB IGDCC3 NXPH4 PPP1R1B PNMA2 SIM1 SLC24A3 C6orf141 ALK PROC TSPAN15 PAPOLA COX6A2 WNT7B CDC14B MT1E GPX7 ACSL1 DLX5 HSPA6 CYP24A1 TLL1 TMOD2 TBR1 CACNA1A CNTN4 SORCS3 BAALC PRKCA HOXA5 WNK4 LRFN5 TLR2 ISLR2 IMPDH1 FBLN5 SLC6A4 MESP1 ST14 TNFSF8 OTX2 NT5C1A CHDH HOXD10 TMEM54 PCGF5 OPRD1 CA12 SYT12 CHRM2 CDKN2A AJUBA UAP1L1 KCNK13 S1PR1 FBXL16 WIF1 RBM24 SOAT1 PID1 C1QTNF5 TBL2 HOXB9 PDZD2 NEURL1 CLIP4 SEZ6L SOWAHA HOXD13 RAB3IP SNRPE HBQ1 ILDR2 AMN BOLL PLAGL1 NANP MSI2 RIPK4 WNT1 NDUFS7 RIBC2 ADCY5 CREG2 DLK2 HOXA13 NAV1 HTR6 PDE3B ZBED4 RAB11FIP4 ABTB2 FAS PSKH2 CACNA1G PITX2 CALCR FOXL2 CRABP1 FAM78A CCKBR LAMB1 CD70 SPATA2L FBXL14 POMK MBNL2 KCNH7 NRN1 FAM217B RAB29 MAPK12 NMB MLLT6 SYNDIG1 HS3ST2 LIF CBX8 ZNF541 CACNA1C AATF PHYHIP TTLL7 TUBA4A NR2F1 ADAMTS18 GPC5 HOXB4 FOXE3 FGFRL1 SYNM CRYM PTPRF GATA3 COLGALT2 LRP1B HOXA4 FBP1 NPY HEMGN NTRK1 CYP2J2 COCH YES1 PHOX2B FOXI2 SLC30A4 GRIA4 GBX2 BACE2 CAMK4 MCC NTN1 THAP7 SRD5A2 H1-10 ZNF287 SFRP4 CASP2 KIAA1191 ESX1 FOSL2 CDH6 PPP1R3C THEM6 NFIL3 STMN2 HABP2 TMEM88 FBN2 RET CDH11 FOXN4 PTPN2 NEFM PSTPIP2 INSM2 CLIC5 INPPL1 EGR3 SCN4B EFNA1 PTPRT SFRP5 PAX2 ITGB3 PYY RHOJ GRM6 EGFLAM MAGI2 CNTNAP2 DLK1 PRRX1 HAND2 PDIA5 ACKR3 CHL1 BARX2 GABRD RHOU RSPO1 TRADD KCNG1 SHC3 SPHK1 VIPR2 EYA2 KLF4 RALB RRAD CA7 LRRN4 DCAF4 CH25H KLK10 C14orf132 PDE8A VSX2 COL4A3 SLC26A5 EPHA5 ARF5 ESYT3 BBS5 TACSTD2 ETV5 RNF2 SLC6A20 SYNE1 MPP2 EGFR PSD2 NELFA AMDHD1 GPR39 PCDHGC3 BOC LHX5 ATP7B SLC27A2 HSF2 GABRA4 SCN5A TRH LPO AJAP1 EPHA10 RORB MAB21L2 KCNQ1 CDKN1C SOX12 DYDC2 DYNLT5 GGN AIFM3 HDIP1 BIN1 EVX1 PSMB9 PROKR2 CGREF1 FGF14 HIVEP3 TRPC6 MCHR2 NFATC1 SYNGR3 HAP1 F13A1 GRIK1 CORO6 HOXB7 BMAL2 GATA5 CDH3 ARHGEF7 RBP7 DCHS1 DMRT1 ZNF250 TGFBR3 SLC32A1 DRD1 CNNM1 VSIG2 SLC17A7 NEUROD2 GATA4 PTGER2 ZNF365 FGF9 POLR3E SLC40A1 SLC4A11 CABP7 TLNRD1 FEZF2 MANEAL APC2 GABBR2 HLA-G MT1H CISH GPRC5C OTOP2 EXOC3L2 ARL4C PAQR5 ZCCHC12 HTATIP2 ST6GAL1 TOX2 HTR4 MXI1 VSTM2A GBGT1 KCNAB3 OLFML2B MYBBP1A HTRA4 GRM1 MT3 MYO5A ALOXE3 DPYSL5 EVA1C CSMD1 NDRG1 ATP1B2 FGF10 FBXO32 SIX2 NOXO1 FGF20 GRIN3A FGF18 NETO1 TMC8 CA4 TAFA4 FOXA1 ARMC3 HOXA3 FGF4 ARHGAP22 AGTR1 PTPRN B4GALNT2 TMEM59L TNFSF9 SLC60A1 NHLH2 HOXD4 MACF1 NKX2-8 GNA14 PIP5K1B HPSE2 BMPER SLC17A6 CHST3 IL15 TMEM117 HOXA6 SLCO2A1 PDE4B MFSD2A PTH2R SLC22A3 WNT7A INA JAG1 LONRF3 ACHE PDE1C POU4F1 FGF17 GLS2 FOXJ1 PGR PTGS1 SLC10A4 SLFN11 HEY1 CXCL12 CCDC110 SFRP1 NPAS1 MGLL CACNA2D2 NEUROG3 CHAT KLF14 GLRB EDNRA TRPC5 NOS1 ADRB3 DGKE GLRA1 ZNF32 CD8A TNK1 ATOH1 H1-0 MDFI SEMA3B CPNE4 CHRNA3 ADRA1A CTNNA1 WNT9B BAIAP2 SLC15A1 SIX3 GJB6 EFHD1 DEGS2 HBA1 SLC7A10 ARHGAP26 NTSR1 HOXA9 GPR101 SORBS3 GRIN2D NLK NDRG4 WNT5A GUCY2D BLVRA SLIT2 MLNR PCDHAC1 STAMBPL1 CAMK2N2 SCNN1B EMX2 BTG2 ITPKB JAG2 TFAP2A NPM2 SHH MSX1 TNFRSF11A CCDC178 ZNF140 DMTN BMP2 GALNT14 ABO S1PR5 DUSP4 HCK GSDME SOX9 TSHR RASIP1 KLHL35 DLX1 EMILIN3 MAFB SLC16A14 TLX3 KLF1 CHN2 C1orf198 GPR150 KLHL1 KLHDC1 MAPKAPK2 MXRA7 HOXD11 ADCY8 CMTM2 POU3F4 WDR36 B3GAT2 IL15RA ACSF2 HR NEUROG1 FOXC2 ABHD6 SPSB1 PAPPA OXGR1 SMIM43 FOXD1 THRA
